Gene lists read by software from the paper's tables and supplementary files (Rummagene). Names were converted to human gene symbols, whatever the organism studied; row order is not kept.

Genes (9): BCL2L11 CD274 CD44 CD69 CTLA4 ICOS KLRG1 NT5E SPN
Column: NIHMS1783374-supplement-Source_Extended_Figure_2.xlsx-Sheet1-Unnamed_1
Caption: Statistical source data

Paper: PMC9106844
